Paper: PMC9108406
Source: Rummagene, which extracts columns of genes from supplementary tables. Genes are given as human symbols even where the study used another organism, and not in the table's order.

Column: ijmsv19p0711s2.xlsx-DELMRGs-ID
Caption: Supplementary table  Click here for additional data file
Genes (105): APOA2, ELOVL2, AKR1C4, PLA2G3, FABP5, ALOX15, CYP1A1, OSBPL6, MFSD2A, CYP24A1, INPP4B, ACADL, PLEKHA6, PRKAA2, B3GALNT1, ACP6, UGT8, PPARG, ETNK2, ELOVL4, SCD5, SGPP2, BDH1, ACBD7, DPEP1, GPD1, LYPLA1, AGT, CPT1B, ANKRD1, PNPLA6, ALOX5, FHL2, CERS6, PPARGC1B, CPNE7, PTGDS, HILPDA, ABCC3, SGMS2, ACOT11, CYP27A1, EGR2, DGAT2, SEC24D, ACSS3, ACHE, PON1, ELOVL6, ANGPTL4, FAR2, ACACB, FA2H, NPAS2, THEM5, CYP2D6, SRD5A1, SLC27A3, TIPE3, FABP4, HPGDS, ALB, GPX2, DPEP2, TRIB3, CD36, PLA2G4A, CGA, FABP7, CYP27B1, CBR1, ALOX5AP, PIP5K1B, PLA2G4F, SYNJ2, DECR2, PTGES, DGKA, CAV1, PTGR1, BCHE, SLC44A5, PLA2G5, HSD17B13, LPGAT1, PLA2G1B, KLF4, PLA2G2D, LPL, TNFRSF21, AKR1B15, ALDH3B2, PTGIS, B4GALNT1, CYP4B1, ACOXL, GRHL1, SPTSSB, CYP4F11, SGPL1, TXNRD1, SLCO1B3, PLEKHA8, CDK4, SRD5A3
